Paper: PMC10601508
Source: Rummagene, which extracts columns of genes from supplementary tables. Genes are given as human symbols even where the study used another organism, and not in the table's order.

Column: KCBT_A_2269637_SM9689.docx-0-Unnamed_0
Caption: Supplemental Material  Click here for additional data file
Genes (227): CD81, ITGAV, MRC1, FUT4, TLR10, CD244, PTPRJ, FGFR4, TNFRSF14, ABCB1, TNFRSF13C, CCR6, CD14, LAG3, ITGB3, C5AR1, MUC13, CD163, GPR83, CD40, TIGIT, NCR3, CD47, HAVCR1, KLRF1, THBD, ITGA2B, ENPP3, IL10RA, ITGA1, CSF2RB, DLL1, CD2, SELL, ACKR4, CSF3R, CCRL2, ROR1, MUC1, LILRA4, ITGA5, MSC, HAVCR2, SLAMF6, IL21R, IL17RA, BTLA, SIGLEC1, DLL4, KLRG1, IL3RA, CD24, SLC44A1, LY6G6D, MCAM, CD52, CXCR4, VTCN1, CD151, CD58, CD200, TACSTD2, NGFR, CD59, IL2RG, TNFRSF10C, CD40LG, ITGB1, CX3CR1, NECTIN1, NCR1, CXCR5, CD19, CD55, CD22, CD226, TNFSF11, FCGR1A, CD207, ATP1B3, SUSD2, CD160, CDH5, NCAM1, TNFRSF17, TNFRSF1B, CCR1, TNFSF14, TSPAN7, INSR, TNFRSF8, CD6, TREM1, CD7, SLAMF7, SPN, CXCR1, CD83, SEMA4D, PECAM1, CD38, CCR5, CCR2, CLEC9A, CD28, IFNLR1, ANPEP, GPR19, CD86, CD8A, SELPLG, FCRL5, CLEC10A, PGAP6, KLRB1, FAS, SDC1, ENTPD1, CXCR6, ADGRG1, VPREB1, SELP, CD82, SIGLEC7, CR1, F3, ABCG2, CLEC7A, TNFRSF13B, NPC1, TM4SF20, ITGAE, IL9R, ACKR3, CLEC12A, TNFRSF4, CDH2, ITGB2, CD200R1, FOLH1, ICAM2, CD209, CTLA4, TFRC, NCR2, CXCR3, MRGPRX2, CD5, PTGDR2, HLA-E, CD93, CCR10, CD99, CCR4, CR2, C3AR1, CD69, CD48, CD36, ITGB4, ICAM1, TNFRSF25, SELE, CD33, NRP1, CD74, ALCAM, FZD4, MME, FCER2, ACE, CXCL16, IL4R, CD9, TLR2, PLAUR, THY1, CLEC4D, CD46, CD34, CRLF2, TLR4, CD63, KLRD1, PTPRC, CD70, B3GAT1, FCAR, CLEC4C, SCARB1, PVR, CSF2RA, APCDD1, PRNP, IL2RB, CD109, CEACAM8, CCR8, TREML2, CD80, NT5E, CSF1R, CLEC4A, TNFRSF18, ICAM3, IGLL1, CD164, CCR7, DRD1, CCR3, CD44, FLT4, BST2, VCAM1, FLT3, EGFR, XCR1, KLRK1, ITGA6, CD96, CD84, CRTAM, FPR3, DPP4, IL6ST, MERTK, CDCP1
